Gene lists read by software from the paper's tables and supplementary files (Rummagene). Names were converted to human gene symbols, whatever the organism studied; row order is not kept.

Genes (8): IKZF2 IL12A PLD2 RAD51B SH2B3 SPRED2 TASL TCF7
Column: srep41399.nxml--Gene
Caption: As shown in **Table 3**  Comparison of risk allele frequencies, odds ratios and population-attributable risk percentages between Chinese and EuropeansSPRED2IKZF2IL12ATCF7DHCR7, NADSYN1SH2B3RAD51BCIITA, SOCS1PLD2CXorf21

Paper: PMC5269754
